Paper: PMC13054137
Gene lists read by software from the paper's tables and supplementary files (Rummagene). Names were converted to human gene symbols, whatever the organism studied; row order is not kept.

Column: HUMU-2026-8027584-s011.xlsx-Sheet-Unnamed_1
Genes (1525): SLC11A2 TNF MACC1 FUCA2 KCTD12 GGA2 NCF4 RGCC DOCK7 RAPGEF1 HEXIM1 PFKP TUBA1B HERPUD1 PLEKHO2 RICTOR ABI1 CDC42EP2 PLD4 ZNF292 ZNF791 HP1BP3 ZBTB21 MAPK13 IER3 MXD4 ICAM2 CHD9 MT1M STX11 SOCS6 UBXN11 PPIF RNF130 PXDC1 BTG1 EIF5 CD164 CFP IL4I1 TLR7 CTSD BCL2L1 MAF NPM3 GON4L PLOD1 SPIB TMEM119 CFAP97 AAK1 APPL2 SRRM2 SLC25A24 HLA-DRA RIPOR2 MALT1 PCF11 NRG1 PLA2G4A ABHD12 FAM162A C9orf72 SOAT1 SDCCAG8 NEDD9 SLC3A2 SLC41A2 SLC15A3 STOM MMD RAB42 ARL1 MARCKS PDIA3 GAS7 TWSG1 LMAN1 RGS10 SEC24A SLC46A3 C1orf54 AFF4 ADAMTSL4 CISD2 H1-4 IRF1 GPR34 PTPRM ITGA5 EIF4A2 YWHAG AMDHD2 BCL3 PLXDC2 YME1L1 CMKLR1 AK4 HS3ST1 RHOB EMB FRRS1 GPR84 PPP1R15A RPN1 EPG5 NPC2 SERPINE1 CCDC50 MAPK6 CSF1 NPL MAP3K2 ETV3 CXCL16 TCF7 PIK3CB ADM MTARC1 SLC7A5 CREB3L2 TMEM170B CCL4L2 CIITA IER5 MAFF EPB41L3 MAP2K3 CPEB4 OSBPL1A DNAJB6 INSIG1 LRG1 ARHGAP6 LILRB3 APBB1IP NKTR ZFYVE16 PALD1 CYTIP DNAJA1 LAMP1 PPP1R3B MRNIP ADAM9 HSD17B14 ZNF267 VPS13C CLEC4E LCP2 SRSF7 MCL1 TUBGCP2 SLC1A3 CCND1 NABP1 SECTM1 RNASE4 CCND3 ABCG1 ATP6AP2 UPP1 MSC SYNGR2 FNDC3A ATP13A3 PI4K2A SIGLEC11 SERPINH1 SELL SLC36A4 CFD ESYT2 MMP14 SERPINB9 CD4 CCR7 NOL3 VAPA H1-0 FEM1C OLFML2B CYP27A1 GEM HMGB1 CCDC69 ATF3 GLS RBM25 SERPINF1 ARHGAP10 CLIP4 HNRNPU HLA-DOB PLXNA3 GPD2 PFKFB4 ANKRD10 IL10RA CARS2 MLPH DDX21 SDR42E2 STX1A TESK2 UBAC2 DARS1 CCDC170 C17orf107 TDP2 MTO1 DNAAF4 LDLR PPM1N NMRK1 RCOR1 CSNK1E CBFA2T3 RYR1 SEMA4C HLA-DOA NEU1 SNX10 UAP1L1 ZDHHC21 CLECL1 FOSL2 ITGAX CTSB DYNLT3 SGSH PRUNE2 RARA ERLEC1 EPS8 MACF1 SULF2 TOR1AIP2 DNASE2 ATP2B1 DNMT3A IRAK2 GNS DNAJB2 ACBD3 NFIL3 ASAH1 IRF4 ABCC5 FOXN2 GK5 MLLT11 PRP4K LY86 RB1 TPD52L2 NRP1 SRGAP3 DMXL1 TUBB VEGFA C11orf21 PPARG VMO1 CTNND1 KLHL6 LPCAT2 RYBP LPAR6 ASGR1 TIPARP HECTD1 SRD5A3 EGR3 TCIRG1 RENBP NDRG2 MYO5A ARPIN ENOSF1 UBA6 TUBB6 IER2 POLG2 LRRFIP1 DOCK4 FLNA SLC9A9 PNPO NBPF19 ZBTB43 ANKRD9 N4BP3 ARG2 SLC22A23 CYRIA RBPJ GPNMB STEAP4 RAI14 DNAJC10 ZNF654 GDI1 PABPC4 NOD2 CTTNBP2NL ROR1 TGFBR1 IFI30 SLC26A11 AKIP1 LHFPL2 SGTB KLF10 SRGAP2 GPBAR1 MTMR11 P2RX1 FCGBP PELI2 NBL1 PRXL2C NDRG1 CD84 MT1X C1QC BIRC3 SNRNP70 ABCA1 SEC61A1 TRIM14 CXCL2 CDA TPPP3 MXI1 TNFAIP3 ATP6V1E1 THBD CCR1 CDKN2D RAB20 JARID2 P2RY6 SYNE1 UBE2D1 ISCU SPATS2L ZMAT1 SYT17 TBC1D22A PPDPF NRIP1 NUCKS1 GNB4 TFPI S1PR4 TMEM127 GAA CTNNA1 ITGAV ZNF395 HECTD2 RTN4 DDX41 OGFRL1 MAGEF1 CCL4 TSPYL2 MILR1 BAZ2B CDCP1 CHMP1B B4GALT7 JUN RRP1 DENND4C ZNF697 RNF144B DST LAMP2 MGST2 TSPAN4 PHC2 SRSF3 ARHGAP21 PLCB1 PFKFB3 NCF2 DUSP3 KDM3A SPAG9 NRGN MT2A SLCO2B1 EGR2 MCRIP2 CXCL8 GYS1 TBL1X HK2 ANKRD33B SPRED1 MITF IDH1 NUDT6 PRMT9 VKORC1 ITPRIPL2 BLNK ACSL1 GRINA PARP1 PLK2 CSTA ZBTB10 H4C3 WSB2 EMP1 SGK1 CD55 SLC38A2 RND3 MBD4 INF2 MYO1G PPP1R10 CWC15 GNAS NAAA TBC1D12 CNDP2 RBBP6 WHRN C5AR1 P4HA1 PABPC1 HLA-DQB1 BNIP3L SIRPB1 SRGAP1 SNAI1 KDM6B ARID5A PTGR1 NPC1 SPINT2 EIF4A3 FEZ2 SLC8A1 CCR2 MMP11 IL10 TM6SF1 AZI2 ERRFI1 PNP GM2A PAM TAMALIN ZNF331 HNRNPC TMEM158 COXFA4L3 CLEC12A MMP2 EIF4E SLC2A3 SLC2A6 FCGR3A ICAM4 MGAT4A COQ7 NRIP3 PANX1 IGF1 NRAS CORO1C BCL2A1 NR4A1 HNMT PLD1 OAF ARL8B IFI44L WDFY1 ACVR1 GLMP ARID5B REL NAMPT PSMC2 CAPG SCN1B GPR137B MAFK SNX9 UBE2D3 RB1CC1 GPR183 TREM1 SAV1 F3 TGIF1 C11orf96 LYZ NUDT14 CLEC7A SPRING1 ADCY3 SHPRH RAB21 GABBR1 SLC16A10 PRAG1 MDM2 BCKDK CD63 SDC4 IFI16 OLFML3 EREG RILPL1 EIF4EBP1 GSDME NCEH1 CSGALNACT2 PLTP PDE4B C3 SLC25A39 AGRN PRKCB MS4A4A SASH1 FNIP2 SLC39A8 ANXA4 POGLUT1 ANKRD37 CD74 CD81 RDH11 SAMSN1 PTTG1IP MRC2 PLEKHB2 RASSF3 RNASEH2B SCAMP2 PA2G4 PLEKHG2 ZFAND5 CD276 NFKBID TKT SLC4A7 TCEAL9 CXCL1 KLF2 DCXR SOD2 G0S2 FCGR1A NUP58 EGR1 RNASE6 RERE ABHD8 RHEB MMP7 CLMN MPP1 RSU1 PTCH2 H2AC20 TOM1 PKM PMEPA1 ABHD5 ADORA3 PLBD2 NMB LAIR1 MTFP1 RASGEF1B HEXB FOSL1 EDNRB NME4 PSD3 SREBF1 CANX ZC3H12C EIF1 EGLN3 ANXA1 SLAMF8 GPAT4 USF2 PEBP1 MGST1 CEBPB SMIM19 PDK1 HLA-DPA1 NR1H3 CD82 GCSAM PLXND1 SPP1 RLF FAM53C ZNF428 ZNF618 KLHL24 AREG BZW1 SIGLEC1 COMMD4 TRIM25 GLIS3 FGR GLUD1 GPR157 APOBR GALC ITGB5 USP12 PTGER2 BEX4 SDC3 GNA13 HMGCS1 HLA-DMB LAD1 NFKB1 LRP1 TSC22D1 SLC25A19 HM13 LSMEM1 TRA2B TPI1 B3GNT2 DNASE1L3 OTOA HCFC1R1 TLN1 DUSP8 IL1RN DOT1L PLPP3 PCNX4 CORO1B TCEAL4 PAPSS1 GADD45B FCN1 HPGDS ARRDC3 RALA MYEF2 STMN1 NOTCH2 CLK1 RRBP1 KCNMA1 C3AR1 PIK3R1 HMGN1 ARL6IP1 AKR1B1 COLEC12 CD68 PMP22 ATM LIPA TCF4 RNF19B SETDB2 TCOF1 TMCO1 LTC4S TNFRSF11A NINJ1 HYOU1 GTF2I CELF1 MPEG1 VSIG4 METRNL SLC40A1 FCGR2A GCH1 RASSF4 WDR54 CHML SLC25A37 VAT1 SLC6A8 MRPL41 SERINC2 OTULINL IGF2R ADGRG6 ICA1 THBS1 ATP2C1 UBAP1 TTYH3 PER1 UBTD2 REEP4 ADAM17 INTS6 PNISR PMAIP1 C2 SLC37A4 YWHAH FEM1B N4BP2L2 AXL PDXK ACP5 MT1F KLHDC8B TCF12 SLC7A8 KIAA0513 CCDC112 P3H2 HSPA5 NLRP3 DYRK4 ADGRE2 CYFIP1 ECM1 CEBPA MYD88 MELTF DMXL2 MSR1 DPP7 ATIC SIRPA PLEKHM2 DUSP14 OPTN FPR1 MAPKAP1 LGMN NUB1 TRAM1 PARP6 BRD2 MEF2A PEDS1 RBM39 ATP1B1 BHLHE41 ADAM8 TSPAN33 RAB3IL1 HCAR2 SLCO3A1 MAP3K20 ARL8A LGALS3BP PCM1 LILRA5 DHRS7 PIM3 ABR SRSF11 FAM107B CALR CNIH3 ELL2 THAP2 NAIP MRPS21 ZC3H12A RRAGD ALDH1A2 GNPTAB ZDHHC17 LUC7L3 TSPAN15 SFXN3 PPP1R16B ADAM28 FUCA1 ZCCHC2 SPAG4 ARHGAP22 GPR65 MFSD1 PLEKHO1 ARHGAP24 CREBRF TMEM109 EIF3J QPRT SLC29A1 ADCK2 GPATCH11 ATF4 SELENOP TNS3 IFRD1 CTTN FAM135A ALDOC MKNK1 PATL1 PJA2 SEC62 PLIN2 BST1 POFUT4 MRPS26 SLC2A5 TPD52 MT1G NFKBIA TOB1 PDGFB PLOD2 GAMT LMNA NIBAN2 FNDC3B EPHX1 HSD3B7 INHBA TMEM86A AMD1 FAM13A DDX17 DCUN1D3 PRNP OSBPL8 MNMIP1 ANKRD28 KDM2A KMO NXF1 CALM1 MGLL GPR132 GNG7 CDC42EP3 TMEM88 TMEM51 RNASET2 DNAAF1 TLE4 CXXC5 TMEM176B KIFC3 TMEM37 ATP6V1H WDR86 INSIG2 SEMA6B BNC2 TBC1D2 MT-ND5 QKI CD163 CTNNB1 ZCRB1 PDZD11 GPCPD1 CARD19 ZSWIM4 ADGRE5 CD244 AIG1 FMNL3 LILRB4 NFIA TAB2 VASH1 MT1H CTSS GSN FOLR2 PREX1 HPSE TFRC NET1 PLA2G7 MN1 ICAM1 S100A9 DHRS4 SLC17A5 RNASEK LONP1 PAX8 CLTC ZSWIM8 TIMP1 TMEM106A SNRPN TNFAIP6 VSIR MATK TRIB1 CYTH1 HBEGF TAGAP STXBP2 MBOAT2 MCOLN3 TNS1 NCS1 BCAP31 C1orf21 TSPAN13 RNF13 OSM UNC5B COL27A1 BOD1L1 TIMP2 PAK1 SLC12A5 TCN2 EAF1 LGALS2 EPB41L2 SLC6A6 KHDRBS3 TBC1D9B CTSZ H3-3B GRN NHSL2 CCDC93 TFEC MT-CYB HLA-DQA2 NR4A2 ABL2 VEGFB IRS2 ITSN1 PPP1R37 SIPA1 SPIN1 SON LYPLAL1 WDR74 BNIP3 NFKBIZ ASB2 SNX24 PTGS2 CD14 SLC38A6 DDI2 LPCAT1 GYPC LTBR TRIM33 DUSP2 INTS10 LIMD1 PLAUR YBX3 S1PR3 SHB SMAP2 SDS NFIC OCIAD1 TLR4 IGFBP4 CAVIN1 SRC CIRBP ID2 ATP6V1B2 SMS ERO1A SYNJ2 ATP6V1A POLR2J3 P4HB RGL1 STRBP TGM2 EIF4A1 IRAK3 JAZF1 CCNL1 MFSD2A SIGLEC10 TPP1 MRC1 CX3CR1 DCPH1 MAP3K8 ACTN1 WNT5A ENTPD1 MS4A6A PTMS NUCB1 IL18BP BBS5 H4C5 GOLIM4 ASPH DDX24 MT1E ZFP36 SQSTM1 PLAAT3 HNRNPH1 PHF1 MESD SH3BP2 MMP19 VPS37B GK HPCAL1 EHD1 SEMA6A MGAT1 SPPL2A STRN3 ATP6AP1 NFE2L1 AP2A2 FAM20C CSRNP1 ZNF711 SLC39A10 RPS6KA2 CCRL2 MAP4K3 PKIB HLA-DRB1 ZDHHC18 RIT1 KLF4 NUP62 ANGPTL4 LPAR5 PGD SEMA7A TMEM38B LZTS2 SH3PXD2B HTRA1 SGPP1 ZBTB25 CD109 SAT1 RAB27A HES1 ST8SIA1 RIPK2 KAT6B NFKB2 ARHGAP18 TLR3 GNPTG MIDN EGLN1 SOCS3 TCEA1 INKA1 NFE2L2 TBXAS1 SAR1A VASP TGFBR2 PRKACB ADIPOR1 YEATS2 DPCD PTX3 PNRC1 ACTN4 BACH1 PECAM1 SLC11A1 BCL6 WBP2 HIC2 OFD1 ARL5A ARL5B SWAP70 RHOBTB3 CYB5D1 CAPZB PNN LY75 DUSP1 CALU HSPA13 JMJD1C DAB2 FRMD4B GTF3C1 SLC15A4 AGAP3 NOL7 RSAD2 HLA-DMA FABP5 PNPLA8 NT5E CLSTN1 NUP214 PEPD CCDC88A LIMD2 ZFP36L1 CTSA MTAP SCD MFSD12 ANKRD36C MS4A7 C19orf38 TUBB4B SEMA3C DDAH2 B4GALT5 TRPM2 GPR35 CD36 CA2 PARVB SDCBP SNX6 MYO1E GAPT CD151 DHRS3 SYNPO2 MAD1L1 RNASE1 KCNN4 GARIN4 FLNB SLC5A3 SLC2A8 SFMBT2 TRIM47 CARD11 A2M EPHB2 LY9 PIK3AP1 ST14 S100A8 FCGR2B PTPRE TRPM7 ZNF280B PLD3 F13A1 GAS6 MINDY2 UBL3 ENO2 PLEKHA2 TNFRSF1B WTAP NAF1 SRSF2 SVIL FOSB MERTK CCL3L3 ZMIZ1 NIBAN1 METTL9 SLC31A2 PDIA4 MEAF6 RAB13 NTAN1 MT-ND4L CLEC2B EHD4 PHLDA1 CTSL ENG BTG2 RCAN1 ALKBH5 ARPP19 XBP1 KLF6 SLC16A3 GPI ATP8B4 APOC1 IQSEC1 LTA4H SEMA4B FYB1 GNPDA1 GBP2 INPP5D PHLDA2 CCL28 IVNS1ABP ANKRD11 MXD1 MORF4L2 ME1 KLHL21 BTLA ANKH CYP1B1 TGFBI TCEAL8 KCTD7 CREG1 CRIP1 IL3RA LPL SGPL1 CDK18 HLX SLC2A1 MT-ATP6 IL6R DUSP10 HLA-DRB5 CLN8 IGF2 FMN1 HNRNPA2B1 LRMDA PLK3 FKBP4 NUPR1 PLEK LAPTM5 APLN HSP90B1 SERTAD1 PTGER4 ST3GAL5 ME2 RDX LPIN2 CYB5A BMP2K S100A12 MSANTD3 P2RY13 RGS12 APOE CWF19L2 TREM2 RASGRP3 AMPD3 ATF5 CD300E IL1A ACP2 HILPDA PDE2A DYNC1I1 STC2 GBE1 IGSF6 HSD17B4 SH3BP5 AQP9 RAB1A PSAP STAB1 HLA-DPB1 PNKD ACSL3 NRBP1 DDX5 SCARB2 P4HA2 CD9 CES1 TBL1XR1 SPHK1 GRB2 SLC43A3 PRXL2A BCAT1 RNF145 LRP12 ZNF281 HAPSTR1 CYRIB IRAK1 SLCO4A1 RGS1 HLA-A MACROH2A1 PPP1R15B CADM1 MIMS1 MIF C1QA ZRANB2 CFLAR PCED1B RALGDS TNFSF12 APPL1 ZNF385A CRYAB RXRA C1QB BIN1 ETS2 FOS PIM1 ZNF160 UBC ITPRIP ANPEP KDM2B NDEL1 WIPF2 POR TSPAN32 JUND CREBL2 NCKAP5 TUT4 APLP2 GPRC5A JUNB SLC39A1 ADAP2 BHLHE40 MEGF9 CD300A SESN3 MAX ADD3 SERPING1 RETN MPP7 LDAF1 LAT2 SLC25A36 SMIM13 CDKN2B SRSF5 PRPF38B FCGRT RSRP1 VNN2 CCL20 AKAP9 SDC2 ETV5 GPR146 PLXNA1 ARHGAP5 CYCS CCL3 LITAF SGMS2 RAB3D ZDHHC24 ZEB2 FGFR1 TM7SF3 PLA2G15 ICAM3 SNX29 VCL DEGS1 GBA1 ZBTB17 CD59 MMP9 TMIGD3 CERT1 MEF2C UBE2R2 CD83 LAMP3 SLC27A3 RASGRP2 OPN3 SORBS3 OLR1 YWHAZ MVB12B ATG4C HMOX1 VCAN LILRB2 JAML MT-ND3 LIMS1 DDX3X GAS2L3 PURB LYVE1 SULT1A1 RILPL2 ST6GAL1 ANKLE2 PRXL2B IQCN DRAM1 PDE4DIP FYN TSPOAP1 AFF1 DEXI FHIT GAL3ST4 UGCG CPPED1 TNFRSF14 ITM2B EDEM1 UNC93B1 OXSR1 ATP6V1C1 PDE8A RNMT NR1D2 SMPDL3A NAA50 DDIT4 SFPQ TPST2 GNA15 TMED9 NR4A3 SLC16A6 IL1B DBP ITGA6 IFNGR1 SNAPC1 ELMO1 PPTC7 RBKS NCKAP1L MRPL17 CXCL3 SMIM30 PIF1 FNBP1L GCC2 PCNX2 FABP3 CD44 CDKN1A CRISPLD2 FPR3 NAV2 CSF1R PGM2L1 PPT1 PDLIM7 SCCPDH MET RBP7 NUFIP2 APOBEC3A AKR1A1 TMEM140 CYSTM1 ITPR2 CA12 SLC35F6 AHNAK ARL2 ARGLU1 DENND10 FLT1 TPM4 IL18 IFI27 MYADM WSB1 AGTRAP CKAP4 BEST1 FUS OSGIN2 CTSC AP1B1 TESC TMEM45A SRGN GPRIN3 CSTB MREG SERINC1 FRMD4A SEPTIN9 IFI6 MBOAT7 FLCN KIF2A RHBDF2 HCAR3 PRMT2IP COMT H2AJ HAVCR2 NUDT3 ANG NFATC2
